Paper: PMC9660544
Source: Rummagene, which extracts columns of genes from supplementary tables. Genes are given as human symbols even where the study used another organism, and not in the table's order.

Column: main.nxml--Variable
Caption: sentence, it is marked 1, otherwise 0. Frequencies and percentages of variables appear in **Table 3**  Frequencies and percentages of variables in Instruction SentencesEK1EK2EK3EK4EN1EN2CN1CN2CN3CN4CN5
Genes (6): EPHB3, EN2, EPHA3, CNDP2, EPHA8, EN1
